Paper: PMC10280047
Source: Rummagene, which extracts columns of genes from supplementary tables. Genes are given as human symbols even where the study used another organism, and not in the table's order.

Column: CTM2-13-e1291-s002.xlsx-UV-Gene_Symbol
Caption: cell collection. Diabetes cases were defined as self‐reported diabetes confirmed by a validated supplementary **questionnaire**  Supporting Information  Click here for additional data file
Genes (47): NFIB, KALRN, VAV2, HAS2, EFEMP1, INPP4B, SYNE1, CELF2, PPARG, TGFBR3, MET, FYN, DUSP1, AKT3, PTPRM, ADGRL2, MAP2K5, IGF1R, RASA2, MGMT, LAMC1, ITGB3, IGFBP5, AMPH, PRKCE, CACNA1A, FHL2, BDNF, GJA1, KCNMA1, SNAI2, NRP1, ICA1, MAGI2, ZMIZ1, DLC1, PLCB4, TFPI, PRKAR2B, GCNT1, F3, PRDM2, TJP1, DDAH1, SMAD3, BCKDHB, RGS4

Column: CTM2-13-e1291-s002.xlsx-earlyEstrogen-Gene_Symbol
Caption: cell collection. Diabetes cases were defined as self‐reported diabetes confirmed by a validated supplementary **questionnaire**  Supporting Information  Click here for additional data file
Genes (48): GFRA1, TFAP2C, MPPED2, SNX24, DHRS3, IGF1R, SLC7A2, NCOR2, NAV2, SYNGR1, SVIL, SLC24A3, SLC1A1, CCND1, MED13L, BCL11B, DLC1, KLF10, MLPH, CANT1, MYBBP1A, MREG, HES1, FARP1, MAST4, PODXL, CYP26B1, SH3BP5, SCARB1, GREB1, KLF4, DEPTOR, PMAIP1, TIAM1, BCL2, SLC7A5, KAZN, RETREG1, CALB2, ADCY9, TIPARP, RASGRP1, PAPSS2, GJA1, FHL2, TBC1D30, CALCR, WWC1
